Paper: PMC6309365
Gene lists read by software from the paper's tables and supplementary files (Rummagene). Names were converted to human gene symbols, whatever the organism studied; row order is not kept.

Column: NIHMS1502202-supplement-2.xlsx-Table_S2-Unnamed_5
Caption: and zygosity analysis, with a total sequencing footprint of 2.8 Mb (UCSF500 Cancer Panel; **Supplementary Table 1**)
Genes (10): ATRX TRAF7 KDM5A PTCH2 PAX3 EBF1 EPHA3 RHOA SHH CDC42
